Source: Rummagene, which extracts columns of genes from supplementary tables. Genes are given as human symbols even where the study used another organism, and not in the table's order.

Genes (1473): LIMK1, NAXD, ZNF532, CCDC22, NFKBIL1, TRPM1, AP3B2, RFX2, UPF3B, RBM8A, TMEM178A, MUC2, APBA1, PHF19, GPR146, AMPD2, BRF2, CCDC126, STUB1, TMC4, UIMC1, EGFR, TNKS, IFT172, PTPRM, ZMAT5, ZNF454, CHST2, GDI1, STIL, POLD1, RPH3A, SNX5, SNAPC5, AMBRA1, WHR1, CENPI, C2CD3, CDH5, ARMC3, OR2T1, ICA1, CHRNB1, C20orf96, LRRC37A3, SLC26A7, OSBPL8, WDFY3, SAXO6, TDP1, RP2, CDAN1, AP1S2, COL25A1, RANBP17, HNRNPUL1, ALDH5A1, PDK2, PLCXD1, PRCP, XRN2, ANKFN1, CARMIL2, USP45, DPYSL2, FEZF2, ISY1-RAB43, IGSF10, NUP214, TACO1, KIFC3, GAB3, AGO1, ETFB, PLXNB3, PSMD12, FAM120B, EIF4G1, GOPC, PPP2R5D, DCDC2B, UBE4A, MIB1, PSEN1, PXDN, FBN1, SRBD1, KMT5B, TIAL1, HRH2, FAM161B, SCARB2, EIF3B, ANKRD23, PRG4, PCSK2, NUB1, PRPF18, PCNX1, TRPM7, PCDHA9, ECE1, GRIK5, LHFPL3, LRP6, ADAM18, SUCLG2, KANK1, SLC12A9, TRAPPC10, VPS13A, CRHR1, VWCE, SEMA4C, CHD3, TENM2, SPATA13, EBAG9, DNAH17, TPK1, DDR2, PSME4, UBE3A, ITIH3, C10orf90, TUSC1, IDO2, HPF1, HERC2, DIP2C, PPFIA1, APBB1, DENND4A, DNAH10, SACK1C, MAGEE1, PLOD3, STRIP2, PCDHB4, MSH3, PLIN4, DSCAML1, RNF123, BTBD9, PTGR1, DCLK1, NUP188, SF3B1, TBCB, SELENOI, TRPM3, LRPAP1, SESN2, PRPF8, GRIN2B, KDR, LRP11, TIPIN, TMEM201, TNRC6B, SH2B1, JUP, VPS25, KYAT3, POGZ, MKS1, CES2, NINL, ZSCAN30, VCP, DGAT1, DLC1, PTAR1, ECHDC3, HELQ, ADAMTSL1, ECE2, SNX19, NEB, AFAP1, XIRP1, TNPO3, PPP5C, GPN1, MAMLD1, CNPY2, SRRM2, CGGBP1, EEF1A2, VAV3, SLX4, EMC4, CSNK2A1, INTS10, PDLIM1, MYH9, PARD3B, CACNA2D1, CERT1, ADGRE1, SYNGAP1, LRRFIP1, ZNF253, NTNG1, EPHB2, RFC5, PLCD4, ROBO4, ZNF445, POU3F4, CHD2, ATP6V1A, MTCL1, DCAF11, RYR2, KAT2B, IGSF5, PIKFYVE, NHSL1, KIF13B, GPCPD1, XPNPEP2, ICE2, ABI2, TBC1D22B, ADCY5, ABCA13, SH2D3C, GNAS, LAMB2, GRM7, CTNNB1, TTC21A, CLIP2, CASP1, DYRK1A, SCUBE2, LRP1, CNOT6, TET2, GIMAP8, TCHH, DZIP3, LARP4B, DICER1, NUP210, FAT3, PELI1, DUS1L, CHD9, DUSP14, CAD, SV2A, PMS1, CPT1C, TRIM46, CCT4, BRPF3, OPLAH, DDX23, SCN5A, KDM6B, KMT2E, RNF146, MYNN, SLC22A6, CC2D1A, CSF2RB, EGFL6, THBS3, SOX10, SETD2, RRAGC, SACS, MTCL3, KIF21A, ANO5, ZFPM2, CR1L, PSMC4, SEC16B, DXO, WNT9A, TBC1D31, RASAL3, ZNF335, LRRK1, SEMA4G, CMPK2, SLC41A3, PLXDC1, PCDH1, LYSMD1, CBL, EID1, LAMC1, DMPK, KIAA0586, SLC7A7, PTGFRN, COL20A1, POLQ, LRCH4, AKAP1, CTNNA3, EPHB1, FAM91A1, SETD5, NR3C2, BST2, BMP15, NUDT17, CPT1B, JAKMIP1, PFKL, CNTNAP4, RCOR2, IRF2BPL, ABCA1, ZBTB38, KAT6A, ASAH2, ARHGEF4, MRPS5, CACNA1D, AP2S1, HDAC9, PDGFRB, PDCD11, SH3RF3, NLRP3, OTOGL, UBR4, PCDHA13, PSMG4, B9D1, TOR1AIP2, GABRA1, FGD3, AGAP1, SCP2, LRRC43, ZNF574, MORC3, MYO9B, CRACDL, LPIN2, SKIDA1, CRY2, RELN, RGL1, ZFP69, ARHGAP5, LAMA4, GRK4, GIGYF2, GABRB3, AGTRAP, NCOR1, GAS2L2, LAMC3, SPG11, FRAS1, TCF7L2, ADGRB3, NEK10, ZNF420, ATP4A, DRC2, MROH7, DOHH, SEC24A, MED13L, ZNF804A, ACTR6, HSP90AA1, ATP10D, CDH24, REXO1, BNIP1, MPI, ARID2, CREBBP, UBXN2A, APAF1, RETN, DNAH11, CAP2, HADHB, DENND10, TRPV4, AP3D1, CEP170B, NIBAN2, BRPF1, AKR1B15, FARP1, DVL3, ELK1, PTK7, DLGAP2, MBD5, SP3, JAK1, WDR33, KMT2C, CCAR2, MADD, PCDHA11, CBX4, ZBTB40, HACE1, NCAPD2, PEPD, PBX4, RBM3, KCTD20, SLC39A12, GCN1, HDLBP, CCDC28B, FNBP1L, EP400, INPP5B, MINK1, RTCA, EXTL1, DOCK1, WDR4, EIF3J, MYO5A, U2SURP, LCA5, ANGPTL4, FBXO30, NRXN1, THRAP3, GTF3C2, PSMC5, CACNA1G, LAMA2, PTPN11, ZFYVE26, LRRCC1, ERICH3, SNRK, CCDC66, CENATAC, EXD2, CACNA2D3, SLCO1C1, CIBAR2, ZC3H3, RORB, PPP2R1B, NUAK1, MSL2, AEBP2, TLE4, MTERF4, LAMA1, NAV2, PTPRK, CCDC158, NBEAL2, PGCKA1, GPRASP1, ATAD5, ZHX3, RNF213, LRP2, DOCK4, HTATIP2, KDM2A, SKIL, HNRNPF, PLEKHG2, TROAP, WDR45, MYH10, JPH3, EFR3B, PAPOLA, ZNF853, PHIP, ANKHD1-EIF4EBP3, TMEM214, TBCK, ADAM33, ANKRD17, CHKB, PTGES3L, ADPRM, SBF1, ACKR2, KCND3, NFIL3, ADAMTS9, DENND5B, STARD10, TEKT1, DAPK1, NFASC, ZMIZ2, CCDC120, TECRL, INCA1, MFRP, TYW5, EIF2AK2, ABHD12, DNMT3A, CYP4F12, TRIP11, CERS6, GPRIN1, THSD4, PSD3, ITGA8, L1CAM, GRAMD1B, TAF6, CIC, HSPA4, SLC25A29, CDC23, SP110, DDB1, CCPG1, ADD3, YTHDC1, PRSS53, ADGRV1, SMYD1, TNFRSF8, ZFP64, DIDO1, NDST4, ABCB9, CEP350, NRSN2, NEDD9, WDFY4, ALDH18A1, TATDN2, FAM8A1, STARD4, PIK3R2, SPTAN1, NIN, EIF2AK3, TFEB, NECAB3, RPL21, NTN5, MAP4K1, CEP162, PPARGC1B, IKBIP, CNOT3, MAP3K10, RHNO1, KLB, ITGB3, CRTC3, CHSY1, SLC25A39, PDIA6, GPC5, STARD9, TRPM6, USP9X, SLC67A1, KATNAL2, MBD4, UGGT1, EP300, COL27A1, LIX1, ABL1, FER1L5, SORBS1, RNF25, RUNDC3B, RPF1, CSDE1, TKTL2, MBNL1, TUBGCP4, GON4L, CSAD, NFXL1, DNAH5, TRAK1, DNAJC13, SLITRK5, CPZ, PPP1R26, GRK3, MMS22L, FOXP1, PPP6R2, TRMO, ABTB1, GTF3C1, NBEA, METTL17, PDS5A, MCTP2, GOLGA5, UNC80, PRKAR1B, RAB43, PLXNB2, NSUN6, RIC8A, SIN3B, LRRC40, STAM, CSTF2T, MDM2, ARHGEF3, KIF1A, PCDH15, MLH1, GOLGA4, SLC2A9, GABRB2, NCOA1, BAIAP2L1, ACSM5, TRIP12, XYLT2, IQGAP3, FBXW9, ADGRB1, IFI30, NCKAP1, PIAS4, GGT7, ANTXR2, TXNDC5, CD59, TPR, MYO5C, ARHGAP21, SORCS1, CIT, KLHL28, SWAP70, PLXNA2, DBR1, IL20RB, ARHGEF16, PGRMC1, UBR5, IL33, USP29, MPHOSPH8, HECTD1, FBXO38, COBL, ATP2A1, BRD3, CACNA1E, CPXM1, FBXW11, CDK13, TLE3, PDE6C, RAD21L1, NDUFA12, RFWD3, GNL3, MKI67, STK11, ANKK1, ZNF598, TAOK3, FRMD3, ACTN4, PPRC1, ABCA2, SLC2A10, MICAL2, ALMS1, ENPP2, CHMP1A, MTMR2, NUMA1, PTGES, DHX29, FOXP3, KIAA0232, DNHD1, FRYL, CHD4, PLEKHA8, RABL6, PDZD2, BCORL1, FCGBP, ITGA7, TPST1, GOLGA3, ABR, BRD1, DNAJB5, RCBTB1, NAPRT, NXPE4, ATP10A, ECM2, KLHL4, ZBTB41, PCNT, GPBP1, CEP295, RYR1, TERF2, SCN3A, CAMSAP1, ABCB6, CSMD1, CCDC171, AHNAK2, ATOSB, UPF3A, EHD2, CSMD2, RAN, USP34, RAD51, ZNF219, PLOD2, KCNH3, FN1, MED12L, NID2, SPAG17, PHRF1, FBXL6, ANK2, ZNF665, TRAPPC9, IQCC, CEP128, PRPSAP2, EME2, ZNF799, GLYCTK, UBAP2L, TTN, PTEN, CHD1, LLGL1, RPTOR, OPRL1, RHOT2, LAMA3, ATP8B2, SNAPC3, WDR37, KCNH8, GLMN, SYNE1, AMY2B, PINK1, RFX7, PRMT8, SUPT16H, CAT, TH, FBXO10, TMEM39B, KLHDC10, PGM2, MAPK8IP1, RHPN2, NFE2L3, UBXN6, MAP3K14, NRAP, SLC26A5, TRIM34, SCUBE1, WDR26, CAPN12, ZFYVE9, SETX, SLC30A5, CCNB1, SETD1B, HPCA, TTC17, SPATA31F1, HMGCS2, MYH2, P2RX5, RBM27, NR2F1, CTTNBP2, IGSF3, RYR3, ZNF462, PPM1A, TBC1D25, MEGF8, WDR55, DST, ZBTB21, UNC45B, CDH13, CCHCR1, KMT2D, SRPRA, CDK18, PLD4, PIEZO2, VPS13D, ZC3H11A, ZMYND8, RPGRIP1L, DYNC1H1, ABCA8, ARHGAP30, SMC3, CUL9, ZYX, PRKD1, C2orf42, SLC6A8, ZNF804B, TAF9, FDFT1, ANO6, CDC34, YTHDC2, ALDH3A1, SSRP1, TMEM94, FGFBP1, CD151, PCDHB16, PHF3, CA3, SDC3, CUBN, BTBD2, PEAR1, UBN2, PTPRZ1, TNIK, MACC1, MAP2K3, RIC1, MRRF, PNISR, UTP20, NR4A2, PRRC2C, MCCC2, A2M, BRWD1, SKA3, DNAH2, PAX5, CARS2, RIMS1, ASPM, CEP192, PPP1R9A, SASH1, DSCAM, CACNA1H, ILF2, DLL1, ZEB2, HERC1, CNP, AK1, LTK, FAT2, PDIA4, UBR3, CCNJL, ACAD10, VNN1, UGT1A6, TET1, SMAD2, RPS6KA3, ST3GAL3, EFCAB5, CNOT4, SLC8A2, IL17RA, SPEN, SDK1, KRABD3, TMEM62, IL7R, TBC1D2, MTMR9, DAP3, KRT80, MR1, TANK, TMEM120A, GALNT18, MOCOS, ZC3H4, SLC16A5, ETV6, ASB11, CISH, SRGAP3, PM20D1, DNAJB6, ATIC, ZNF366, WNT7B, APC2, CEBPG, CREBL2, DOT1L, TUSC2, PAFAH1B2, DMXL2, SLC38A3, KAT6B, NOS3, PSMD8, SBF2, HECW2, HEPACAM, AHNAK, NAA40, MYT1L, LIPT1, TOP1MT, BRF1, PLCG2, MYBBP1A, KDM1A, DPP6, TSPAN17, PCTP, TXNRD1, SYT7, POLA2, TCF7L1, UCMA, PCM1, LTBP1, DIS3L2, TNRC18, GNAO1, NCOR2, MGAT4B, ELOVL1, EFNA2, ZBTB49, SLC35H1, PRKDC, SMC6, SLC6A13, SPTBN1, NUDCD1, SPEG, MYB, SLITRK6, PUS7, CAMK2A, MLPH, LAMB3, AKT2, RNF38, SLFN5, ABCA7, ITGAV, TBC1D2B, P4HA2, TLK2, DEPTOR, RIMS2, XKR6, DCAF5, SLC12A4, CDK19, SYMPK, KLHL25, METTL26, ADAMTSL4, SUSD4, MUC6, PTPN7, APOBR, POGLUT1, PRDM15, ADAMTS7, TRAK2, GPS1, TENM4, TBX22, FGF2, KIRREL3, TMF1, CUL7, CTCF, DIP2A, CD72, CYP4F3, FTSJ3, PCDH7, EIF4A1, PAK6, FAT1, SRCAP, DCAF12L1, COL6A6, MYO1E, AASS, EPRS1, SLC6A1, COL26A1, IQGAP2, ACACB, MEMO1, COL12A1, TIMCC, CABP7, AKNA, EMILIN1, NLRX1, LSG1, SCAMP2, CACNA1C, TUBGCP5, STAT1, CHD8, RGMA, TBC1D8B, BIRC6, SND1, SEMA5A, SGSM3, RAPGEF4, SMAD4, GRIA1, BAZ2B, MCM6, LMTK3, AHI1, YIPF5, SSC5D, PAOX, BMP1, CASP8AP2, GLCCI1, PER2, PNPLA7, KIF18A, SDHA, ITSN2, L3MBTL1, MBD2, ERP44, PLEKHA4, GTF2IRD1, UBE3C, BCHE, HNRNPUL2, DOCK7, TRRAP, NTN1, UNC79, ELAPOR1, ZNF397, DZIP1L, NDRG3, PPIP5K2, SP7, ZNF786, SYT14, EIF3G, THSD7A, LIG3, MSH6, KLF5, FAM184B, CGNL1, TMEM41A, PCDHA2, POU6F1, ANGPT2, BCCIP, BTAF1, ACHE, MTOR, ITPR1, EFCAB6, PLD5, TANC2, HIGD2A, OBSCN, GNAI1, SGSM1, ATP1A1, USP15, CCDC14, ADGRL2, STAG3, USP46, ZNF407, ECD, CCDC87, ACTRT3, NF1, MROH5, PROKR2, URB1, CLCN7, ASB14, NFIA, SUFU, CASK, AOC3, RBM12, VPS18, GNPDA2, TTLL5, LETM1, NOTCH3, STT3A, CACNA1S, MTF2, PLEKHO1, ZNF644, PACS2, RBMS3, USP24, CCDC88C, RUFY2, SNAP91, SON, IKBKB, NSUN7, GSE1, ANKRD11, ABCG1, NMT2, ERCC6L, EIF4G2, ATP1B1, SRF, SMAP2, USP7, NOLC1, COLEC12, MED24, CDC42BPB, ZRANB3, TRIO, EFR3A, ZMYND11, MOV10, DNAJB11, DDX20, GORASP2, SPECC1L, PPM1D, GDF5, NACA, ADAP1, ELAVL3, MYBPC1, KMT2A, ZNF213, HMGXB3, HCN2, ALDH1L1, NDUFA13, AKAP9, KLHL14, DNASE1, COL5A3, HACD3, RIGI, HCN4, ZAN, GCLC, CNOT1, MAN2B1, PKM, TUBA1A, PGAP6, ABCG2, COL23A1, CCDC183, MYO15A, KIAA1958, HDAC1, MACF1, GAPVD1, MYH3, TULP4, PROS1, NMT1, ITGA2B, RNPEPL1, SLC4A4, GSKIP, EBF3, GPR139, ANK3, CUL3, INTS6, EPHX2, KANSL1, ARHGEF10L, MANSC1, AGK, TBC1D23, IREB2, POLRMT, NLGN3, SLCO4A1, CNTN6, TEFM, AHDC1, RUNDC1, GBP7, CHD7, CEP135, TGM3, RUVBL1, PEX5L, ELAVL2, DYSF, DDX3X, PBRM1, SOX6, KDM5B, SPAG9, MAP2K7, RAB2A, DNAAF1, ABCC5, DPYSL3, INCENP, MED23, ACP2, FBXO11, SF1, ATP2B4, ZXDC, ORC4, DISC1, PRKCA, EYA1, LTN1, SEC24D, BAZ1A, CMAS, SYNRG, B4GALNT1, GNPTG, CHGA, SCN1A, PRUNE2, SLC4A2, RPS6KA1, RICTOR, PC, TOP3B, MST1R, MCAM, MAST2, ATP2B2, MARK3, RIN2, FMOD, ZSWIM8, GSAP, DNAH7, ABCC4, RRP8, BLTP2, CATSPERG, TSPAN4, NACC1, PFKM, SMG6, LZTR1, IGF2R, PTPN13, TUBB4B, FAM168B, ATG2B, CCDC57, BRCA1, PHF21A, GIGYF1, SV2B, TRDMT1, MFN1, C11orf24, DNAH9, INTS7, ARHGEF11, EVC2, CNGB1, N4BP1, MAPK8IP3, SIK1, NUP133, VPS39, SPAST, ASH1L, PDSS2, CPA4, ZFP2, TCF3, KDM2B, IKZF2, UQCRC2, SDK2, SLC35E1, GPSM1, AGAP2, ZFHX3, CROCC, EDRF1, DHX9, SHPRH, RGS22, DDX50, INSR, ARVCF, ABI3BP, APEX2, SZT2, MYOCD, ARX, PPM1B, IFIH1, OLFM3, ADCY9, NLGN1, NLRC4, KCNC1, ARID1B, RIC8B, ATP11C, MMP15, GALNT9, SULF2, NOTCH1, CPD, CUL5, AGT, ZWILCH, ZC3H12B, PTPRF, ZNF831, ADNP, SHANK2, TECTA, ERBIN, TRIM17, LIPT2, DNAJB9, ABL2, CAPRIN2, MNS1, TSC2, ASL, MDN1, STK36, GLOD4, UBB, CLASP1, MTUS1, MGAT4C, SLC16A10, FGGY, ST14, G3BP2, IL20RA, PHF7, LAMB1, GPR179, MED13, ZDHHC22, TBR1, SFPQ, HIVEP3, FLII, PFKFB2, TSR2, DARS2, SMG7, ALS2, RAI1, MTR, CARS1, INIP, KCTD6, GPR75-ASB3, PSD4, FAP, BCL11A, DDX60, SIK3, SEC14L5, TRAPPC11, UVSSA, HTR1D, ITPR3, CAPN10, PDGFD, DOCK5, TBL1XR1, PIK3C2A, KCTD3, LNX1, PCOLCE, CNST, MAP4, USP30, GLRA2, AREL1, ZNF382, AMZ1, SIN3A, ACE, VPS4A, MRPL50, AFG2A, PKN1, NFIB, TIFA, KIRREL2, MEGF6, IFT88, FAF2, SLC9A3, MAPK13, MANBA, SLC33A2, HADHA, MEGF11, RPAP1, ANO3, RAD9B, FYCO1, PHF2, RARA, IL27RA, ACRBP, WAC, NTRK2, MASP1, PLXNB1, AMOTL1, HEY1, TRIM6, SETBP1, DEPDC7, TCERG1L, SCN2A, LRFN2
Column: Table_5.XLSX-ASD-related_risk-Unnamed_7
Caption: al., 2011; Werling et al., 2016 (details on these gene sets are summarized in **Supplementary Table 5**)  Gene sets used in the GSEA analysis  Click here for additional data file

Genes (297): SLC7A7, NCKAP1, ZFP2, PPM1D, CNOT3, FOXP1, ZNF853, PTK7, ACACB, NMT1, RUNDC1, IQGAP2, CSDE1, IGSF3, TNRC18, BRCA1, ZC3H4, FER1L5, SMAP2, DIP2C, DOT1L, VCP, DNAH5, UGT1A6, ZFYVE26, TNFRSF8, GOPC, PFKFB2, INTS6, ATP1A1, ANO5, CSTF2T, MAP3K14, REXO1, ARHGAP30, CIC, TUSC1, CHD2, WNT9A, SPAST, PINK1, ILF2, PNPLA7, CDC42BPB, RAD21L1, MYH2, MPHOSPH8, AHDC1, XKR6, RAB2A, YTHDC1, RNF38, NFE2L3, GIGYF2, PER2, TNRC6B, FAM91A1, RAI1, COL5A3, ANKFN1, ECM2, KAT6A, CTNNB1, UBAP2L, ZFHX3, HECTD1, LRP2, BLTP2, TRIM17, CUL3, WNT7B, DHX29, CPD, ARHGAP5, NUAK1, GRIN2B, EIF2AK2, STARD9, IFI30, CHD1, DST, LIG3, TERF2, B4GALNT1, KAT2B, DLL1, ZWILCH, MTUS1, BRWD1, IRF2BPL, SUFU, ADGRB1, TANC2, SIK3, PFKL, MED13, SKIDA1, MOV10, NFKBIL1, NRXN1, SLC38A3, NIN, GOLGA5, GIMAP8, AMOTL1, WAC, ADAMTS9, DOCK5, CACNA2D3, ARID1B, P2RX5, CTCF, CCDC171, LARP4B, TOR1AIP2, STARD10, PLEKHO1, PHF21A, USP45, ZNF598, SH2B1, NUDT17, BST2, LRP6, SCN2A, NINL, SPEN, L1CAM, PSD3, TSPAN17, C11orf24, MYH10, SORBS1, PAX5, NOTCH1, TSPAN4, MFRP, BRF2, MORC3, KMT2A, ETFB, SLC25A39, METTL26, ELAVL2, SUCLG2, PAFAH1B2, RPAP1, RPS6KA3, MBD5, ASAH2, FBXO11, DVL3, RNF146, ATP1B1, THSD7A, WDR33, SCP2, PLCD4, EPHB2, ADNP, IL17RA, CCDC87, GPRIN1, FBXW11, USP29, KLHDC10, SLC6A8, UNC80, C10orf90, RIMS1, LTN1, NR3C2, WDFY3, KDM6B, ADAM33, CSMD2, NFIA, PARD3B, CC2D1A, MYO1E, RNF213, NDST4, SRCAP, CMPK2, VAV3, POGZ, PHF2, PPP2R5D, TBR1, RUNDC3B, CBX4, MEMO1, SPTBN1, DDX60, NAPRT, PCDHA13, FAM168B, CDC23, FARP1, GALNT18, RCBTB1, ATP10D, TLK2, BNIP1, NACC1, COL25A1, ARVCF, MED13L, CTNNA3, CTTNBP2, UBR3, SPAG9, USP15, SPATA13, TMEM39B, KMT5B, NXPE4, TCF7L2, CUBN, TBC1D23, ANK2, UBR5, OLFM3, MSL2, DNMT3A, KATNAL2, NEDD9, APBB1, EFCAB5, NBEA, FAM8A1, ANKRD11, CASP8AP2, UBN2, PSMD12, BCL11A, CHD8, SETBP1, COL6A6, KLB, JAKMIP1, PTPN13, DSCAML1, POLRMT, LRFN2, BTBD9, LRRFIP1, SLC33A2, KIF21A, DSCAM, ICE2, UPF3B, UNC79, KMT2E, OSBPL8, DYRK1A, CCDC66, ZMYND11, DDX3X, TRPM3, BAZ2B, ECE1, SETD2, NAXD, LMTK3, PHF7, GIGYF1, TECTA, DIP2A, PCSK2, PCOLCE, ASH1L, TYW5, KDM5B, SCAMP2, BTAF1, NFIB, URB1, SYNGAP1, KMT2C, PHF3, AKAP9, SHANK2, CEP295, SCUBE2, TRIP12, IFT88, KIAA0232, MEGF6, MDN1, CCPG1, STAM, TBL1XR1, HIVEP3, NF1, ADCY9, CDAN1
Column: Table_5.XLSX-ASD-related_risk-Unnamed_8
Caption: al., 2011; Werling et al., 2016 (details on these gene sets are summarized in **Supplementary Table 5**)  Gene sets used in the GSEA analysis  Click here for additional data file

Genes (158): RAI1, NTF4, FOXP2, TRIO, SEMA5A, BCL2, BRAF, IMMP2L, TSC2, NLGN3, POGZ, MEF2C, GRIA3, ALDH7A1, L1CAM, TUBA1A, IGF2, KDM5C, RBFOX1, RIMS3, AHI1, FEZF2, FGD1, EN2, RAB39B, KCNMA1, OCRL, NHS, RPL10, TBX1, FTSJ1, MAOA, LRP1, DNAH5, NSD1, DHCR7, CACNA1F, MARK1, DMPK, NFIX, CDKL5, LRFN5, ARID1B, FHIT, TUBGCP5, MACROD2, ST8SIA2, SATB2, RPE65, PTPN11, CYFIP1, ALDH5A1, GSTM1, NTF3, NF1, GABRB3, ACSL4, MEGF11, AVPR1A, CEP290, SLC25A12, FOXP1, SEZ6L2, SGSH, AUTS2, NDP, DBH, KMT5B, HRAS, MKKS, VPS13B, OPHN1, ARX, SLC6A8, KCND2, GABRA5, PQBP1, EHMT1, UPF3B, SHANK3, IQSEC2, DRD4, NRXN1, CHD7, CREBBP, NRXN2, FOXG1, NIPBL, DMD, CHRNB2, PRKX, SLCO1C1, RELN, OXTR, MID1, MAP2K1, SCN1A, PCDH19, PTEN, FBXO33, TBR1, GRPR, DISC1, AFF2, RPGRIP1L, IL1RAPL1, KRAS, POMGNT1, GABRG3, MECP2, RPS6KA3, TTN, UBE3A, MET, GRIK2, MAPK3, CHRNA4, CADM1, MED12, RNF135, ATRX, GABRA4, C4B, SCN2A, GRIN3B, OTX1, DCX, YWHAE, MBD5, VIP, CACNA1C, TSC1, CACNA1E, ARHGEF6, BDNF, GAD1, RAPGEF4, ITGB3, UPP2, CDH10, SBF1, ATP13A4, CASK, GAMT, CNTNAP2, NIPA1, GABRB1, SHANK2, BLTP2, COMT, EIF4E, FMR1, PAFAH1B1, AGTR2, ADSL, MAPK1, SLC9A6, CDH9
Column: Table_5.XLSX-ASD-related_risk-Unnamed_9
Caption: al., 2011; Werling et al., 2016 (details on these gene sets are summarized in **Supplementary Table 5**)  Gene sets used in the GSEA analysis  Click here for additional data file

Genes (97): EPB41L2, S100B, SIRT2, ITM2C, APOE, ZCCHC24, HEPACAM, SNTA1, PKP4, SHISA4, MT3, ITPR2, ARHGEF4, SLC15A2, S100A16, GRAMD2B, NT5E, PYGM, ADHFE1, GRIK4, RANBP3L, FBXL16, ALDH2, AQP4, GPR37L1, CXCL14, SLC4A4, TPPP3, SERPINE2, BBOX1, SLCO2B1, CPT1A, HLA-E, DGKB, SLC39A12, LHPP, NDRG2, HTRA1, CYP46A1, MFAP3L, ZBTB47, PON2, BCAS1, EDNRB, ARHGEF6, CD38, ACSBG1, RAB31, DTNA, CSRP1, SLC1A2, SOX10, CX3CL1, FGF1, SLCO1C1, GFAP, RAPGEF4, TP53INP2, LAMP1, F3, EPAS1, GPC5, DAAM2, SEC14L2, AGT, B2M, ME1, CST3, SASH1, ATP13A4, MAOA, CA2, SCRG1, PAQR6, SLC9A9, SFXN5, PLCD3, ST6GALNAC6, A2M, ATP1B2, KAT2B, PLLP, SPARCL1, CAMK2A, ATP1A2, RGCC, CD9, SLC7A10, BCAN, PBXIP1, MMD2, PLA2G5, MLC1, SLC25A18, SLC13A5, NACC2, GPR17
Column: Table_5.XLSX-cell-type-specific_Kang-Supplementary_Table_5_ASD-related_risk_and_cell-type-specific_gene_sets_used_for_GSEA_of_Slc6a20a_HT_and_HM_transcript_groups
Caption: al., 2011; Werling et al., 2016 (details on these gene sets are summarized in **Supplementary Table 5**)  Gene sets used in the GSEA analysis  Click here for additional data file

Genes (91): RXFP1, TFPT, CRHBP, OXR1, TOLLIP, TMEM38A, ELL2, KCNH3, GLRA3, CXCL14, TPK1, PITPNM2, CHN1, HPRT1, MAPK13, PTPRN, KCNAB2, CYP46A1, ADCY2, ADAP1, SYN1, ZBTB16, STK32C, EXTL1, NDFIP2, LYRM9, MAP1A, GDA, DUSP3, ICAM5, MATK, SLC30A3, AK5, PINK1, IRAG2, YJEFN3, SERTM1, YWHAH, GCNT4, RAPGEF4, DMTN, MYBPC1, SLC2A13, MAP2K4, PACSIN1, RPH3A, GRIN2A, THRB, CRACDL, HLF, RGS4, RASAL1, MBP, COBL, HTR2A, DLGAP2, KIF5A, NRSN1, TPPP, THY1, ARHGDIG, CREG2, ARF3, HTATIP2, CMTM4, TUBG2, CAMK2A, CAMK1G, SYTL2, CTSB, KCNC2, HERC6, STX1A, SGTB, CABP1, DCAF6, NCEH1, NRGN, AGBL4, POPDC3, VIP, SKAP2, EPHX4, RASGRF2, PEX5L, KCNIP3, EGR3, GABRA4, SERPINI1, CNTNAP1, SLC60A1
Column: Table_5.XLSX-cell-type-specific_Kang-Unnamed_1
Caption: al., 2011; Werling et al., 2016 (details on these gene sets are summarized in **Supplementary Table 5**)  Gene sets used in the GSEA analysis  Click here for additional data file

Genes (91): SLC60A1, PITPNM2, MAPK13, RAPGEF4, IRAG2, RGS4, KCNH3, CBX6, MATK, SYP, EPHX4, CRHBP, KCNJ4, MICAL2, ST6GALNAC6, EXTL1, LYRM9, SEC14L2, CHN1, GPR26, KCNG3, RASAL1, ADCY2, CCK, NPTXR, TAMALIN, ZBTB16, TPPP, ELL2, ATP8B1, NRGN, RPH3A, CREG2, FBXL16, CHRM3, RXFP1, SLC17A7, DLGAP2, GAS2L1, SLC1A2, OXR1, OSTF1, SERTM1, EGR3, WIF1, CABP1, HLF, CX3CL1, GDA, TMEM38A, COBL, CAMK2A, GLRA3, CAMK1, FAM131A, GCNT4, SGTB, SYTL2, SLC30A3, DUSP3, CMTM4, TAC3, ICAM5, LRRK1, PITPNM3, STX1A, PACSIN1, GABRA4, SOWAHA, PRKCB, SKAP2, SYN1, HSPB3, MBP, RASGRF2, SPARCL1, TMEM132D, ARHGAP10, TOLLIP, HTR2A, GRPR, TRHDE, CTSB, KIF5A, GRIN2A, AGBL4, DCAF6, CXCL14, PTPRN, CRACDL, RAPGEFL1
Column: Table_5.XLSX-cell-type-specific_Kang-Unnamed_2
Caption: al., 2011; Werling et al., 2016 (details on these gene sets are summarized in **Supplementary Table 5**)  Gene sets used in the GSEA analysis  Click here for additional data file

Genes (95): KCTD2, RGS16, CACNA1G, SNCA, GALNT14, CYB561, SEZ6L2, KCNK3, PCBD1, SYT4, CHRM2, SEZ6L, MC4R, GALNT18, TMEM266, BRMS1L, CSDC2, SLC17A6, SLC7A4, PROX1, GRM1, PPM1J, RIT2, HTR7, RAB3C, CNTN6, ATP13A2, RAB3B, RGS8, ACHE, AP2A2, ZCCHC12, DNER, TENM1, KCND2, CELF6, CA10, MCF2, NDFIP1, CALY, CHRNA4, NXPH1, CHRNA2, NRXN2, GRIN3A, APBA1, JAZF1, PIM2, TMEM163, CLSTN3, SLC24A3, NTNG1, ENO2, SYT9, PITPNM1, MAPK8IP1, CPNE7, VAT1L, SCOC, ADCY8, EEF1A2, MID2, SCN7A, CAMK2D, GLRA1, SYT3, TMEM59L, KCND1, BDNF, ABTB3, SCG2, CELF4, ABCG4, CHRNA6, TINCR, CNTN1, PTPN3, CRH, PPP2R5B, SYNPR, KCNC4, GRIN2D, GAP43, CPXM2, VWC2, ATP6AP1, SLC4A3, CHPF, OXCT1, ITGA3, MAP1LC3A, CHGB, SUMO3, DUSP26, NTS
Column: Table_5.XLSX-cell-type-specific_Kang-Unnamed_3
Caption: al., 2011; Werling et al., 2016 (details on these gene sets are summarized in **Supplementary Table 5**)  Gene sets used in the GSEA analysis  Click here for additional data file

Genes (96): CA2, NACC2, SIRPA, MAP3K5, P2RX7, DTNA, NALCN, ACSL6, ARAP2, MBP, PER3, PLLP, GPR37L1, RETSAT, HLF, CST3, PLSCR4, SHISA4, TUBA4A, RASSF4, NDRG4, SCN2B, GPR158, SASH1, SLC9A9, PYGM, UNC80, APOD, NDRG2, RAPGEF4, CD9, FBXO2, TPPP3, CEND1, MAP7, ZNF483, KAT2B, GPR155, KCNJ10, AQP4, SPARCL1, SCRG1, BHLHE41, BCAS1, ME1, FXYD1, HSPB8, COBL, TMT1A, ATP1A2, LHPP, CTSA, TF, ZCCHC24, GRAMD2B, PADI2, DGKG, APOE, SLC25A18, ADHFE1, CSRP1, HEPACAM, AGT, SPOCK2, ALDH1A1, PLEKHB1, AIFM3, LGI3, MT3, TACC1, PAQR6, TMBIM1, TOM1L2, ACSBG1, PACSIN1, DAAM2, FGF1, CA11, ARHGAP26, TAPBP, CLU, HTRA1, DGKB, OGDHL, GLUL, OGFRL1, AMPD3, SLC12A5, CNTNAP1, TSPYL2, PLP1, SGPP2, RPH3A, MFAP3L, PAQR8, FDXACB1
Column: Table_5.XLSX-cell-type-specific_Kang-Unnamed_4
Caption: al., 2011; Werling et al., 2016 (details on these gene sets are summarized in **Supplementary Table 5**)  Gene sets used in the GSEA analysis  Click here for additional data file

Paper: PMC8936588 (part 2 of 3)
